Paper: PMC5847877
Source: Rummagene, which extracts columns of genes from supplementary tables. Genes are given as human symbols even where the study used another organism, and not in the table's order.

Column: ACEL-17-e12723-s001.docx-1-Gene_symbol
Caption: Baseline characteristics of the subjects who completed the study are shown in **Table S1**  Click here for additional data file
Genes (14): BMP6, COL15A1, COL1A2, COL3A1, GALNT15, GNS, HACD2, HIVEP1, MXRA5, NREP, NSMCE4A, RPL36AL, RTN3, SLC2A5

Column: ACEL-17-e12723-s002.xlsx-Data_S5-_Muscle_DEG-Supplemental_Data_S5_Metformin_induced_differentially_expressed_genes_FDR_0_05_in_Muscle
Caption: genes in muscle and 146 genes in adipose tissues (FDR < 0.05) (Figure 1a, **Data S5, S6**)  Click here for additional data file
Genes (476): AAMDC, ABCA6, ABCC8, ABCF1, ABHD10, ACE2, ACTR3, ADAMTSL3, ADAT1, ADCK1, ADGRD1, ADHFE1, ADI1, AFMID, AGAP2, AGBL1, AK1, ALDH18A1, ALDH1L2, ALKAL2, ANGPT2, ANKRD11, ANKRD20A1, ANKRD33B, ANKRD36B, ANKRD62, AP3S1, ARHGAP9, ARHGEF16, ARL3, ARRDC2, ARX, ATCAY, ATP13A3, ATP5F1E, ATP6V1A, ATXN7L2, AVPR1A, AXIN2, B4GALT3, BAAT, BCOR, BEX4, BHLHE40, BID, BMP6, BMPER, BNC2, BOLA3, BUD23, C15orf61, C16orf86, C19orf44, C1QBP, C1orf52, C2orf69, C8orf88, CA14, CABP4, CALHM5, CALM2, CALML6, CAMK1D, CAMSAP1, CANT1, CAPN6, CARNS1, CCDC126, CCDC14, CCDC152, CCDC50, CCDC69, CCHCR1, CCR5, CD79B, CDR2, CEACAM19, CEP120, CERKL, CHAF1B, CHML, CHMP1B, CHMP4B, CHRND, CHRNG, CHST9, CIAO1, CLDN23, CLN5, CLTC, CNNM4, CNTNAP3B, CNTROB, COA8, COL15A1, COL1A1, COL1A2, COL3A1, COMTD1, COPRS, COPS7A, COQ2, COQ8A, CPD, CTDNEP1, CTLA4, CXCL5, CXCR3, DACH1, DARS2, DBP, DCAF11, DCP2, DDN, DDX5, DGCR8, DGKB, DIPK2A, DNAJA1, DNAJC11, DNAJC12, DNAJC16, DNASE2, DNMT3A, DOCK11, DONSON, DOT1L, DPH3, DPH7, DPP6, DPY19L2, DRP2, DYNC2LI1, DYNLT3, DYSF, E2F1, ECHDC2, EGLN3, ELL2, ELOVL2, EMC10, ENC1, ENTPD2, ENTREP1, EOGT, ERP44, ERRFI1, ERVK3-1, F5, FAM131B, FAM177A1, FAM76B, FAM89B, FANCC, FBXW10B, FEZ1, FMN2, FNDC5, FOXN2, FRMD4B, FSCN1, FXYD6, FYCO1, FZD10, GALNT13, GALNT15, GDF9, GIMAP4, GLDC, GMDS, GNS, GP1BA, GPI, GPR137C, GPR179, GPT2, GRAMD1B, GRIP2, GSTM2, HACD2, HDGF, HEATR1, HEXB, HGF, HIVEP1, HMBS, HMCN1, HOXD4, HOXD9, HSD11B1L, HSD17B11, HSD17B13, HSH2D, HSPA2, HTATIP2, HYAL1, IGDCC4, IGSF1, IGSF11, IL4I1, IMMP1L, INCA1, INPP5J, INTS4, IQANK1, IQCJ-SCHIP1, ITGAE, ITGAL, KANK4, KANSL3, KCNAB1, KCND3, KCNMB3, KCNS3, KIAA1755, KITLG, KLHL26, KLRC4-KLRK1, KPNB1, KRT19, LDHA, LGALS2, LHPP, LRRC57, LRRC70, LRRN1, LSM10, LSM12, LYVE1, M6PR, MANEA, MAP3K12, MAP4, MAP7D1, MAPKAPK2, MARCHF1, MBIP, MBP, MCM2, MED23, MEX3D, MICU1, MIER3, MLPH, MPZ, MPZL2, MRC2, MRPL11, MRPL16, MRPL24, MRPL46, MSH2, MSH3, MTCL1, MTHFD1, MTO1, MXRA5, MYF5, MYH15, MYH4, MYNN, MYORG, MYOZ3, NANS, NAT10, NAV3, NBPF15, NCK2, NDRG2, NDUFA3, NEIL2, NPC1, NPTN, NR1D1, NREP, NRSN2, NSF, NSMAF, NSMCE4A, NT5DC1, NUDCD1, NUDT16, NUP107, NWD1, NYAP2, OAF, OSTM1, OTUD7B, P4HA2, PAPOLB, PARD3, PARP1, PBX2, PCDH8, PCDHGB7, PCGF2, PCID2, PCK1, PDE4B, PDE4C, PDHA1, PDIA6, PDK1, PDK4, PENK, PEX26, PGRMC1, PHACTR4, PHKG1, PIP4K2B, PKD1L1, PKM, PLEKHA4, PLEKHN1, PLS3, PMP2, PMP22, POLG2, POLR1G, PON2, PPA1, PPARD, PPIP5K2, PPP1R12B, PPP2R5B, PRDM16, PRKACA, PRPF38B, PRR16, PRSS36, PRSS50, PSMB3, PSME2, PTGDS, PVRIG, PYDC1, QPRT, RABGAP1L, RBBP8, RBMS1, RDH16, REEP3, RET, RFC2, RFLNB, RFWD3, RGPD8, RGS6, RNF180, RNF2, RNPS1, RPL17, RPL34, RPL36A, RPL36AL, RPL37, RPL39, RPP38, RPS6KA6, RTN3, SAFB, SCN1B, SCN5A, SCNN1B, SCOC, SDCBP, SEC11C, SEC14L5, SEC22A, SEC23B, SEPTIN11, SFR1, SFRP5, SFT2D3, SGTA, SHLD3, SHQ1, SIRT4, SLC16A1, SLC1A1, SLC24A3, SLC2A5, SLC35A1, SLC35E2B, SLC35F1, SLC37A4, SLC38A9, SLC44A1, SLC8A3, SMAD3, SMARCAD1, SMOC2, SNAP91, SNAPIN, SNRK, SOX9, SPATA6, SPATA6L, SPOCK1, SRI, SRPK1, ST6GALNAC1, STAG3, STAM2, STEAP3, STK38L, SUCO, TAGAP, TAMM41, TAS1R1, TBC1D31, TBK1, TDG, TDRKH, TECR, TERF2IP, TEX14, TGS1, THBD, THOC1, THSD4, TICAM1, TIMELESS, TMC6, TMEM167A, TMEM178B, TMEM50A, TMEM50B, TMEM63C, TMPRSS9, TMX3, TNFAIP8, TNFSF10, TNFSF12-TNFSF13, TNNI3, TP53INP2, TRAK1, TRERF1, TRIL, TSPYL6, UBL4A, UHRF2, UNG, URM1, UTS2R, VPS26A, VPS41, WARS2, WDR49, WDR75, WNT11, YRDC, ZBTB21, ZC2HC1A, ZCCHC7, ZFPM2, ZIC1, ZNF140, ZNF142, ZNF177, ZNF213, ZNF264, ZNF426, ZNF487, ZNF560, ZNF564, ZNF619, ZNF665, ZNF700, ZNF75D, ZNF768, ZNF777, ZNF79, ZNF865, ZNG1E, ZSCAN25

Column: ACEL-17-e12723-s002.xlsx-Data_S6-_Adipose_DEG-Supplemental_Data_S6_Metformin_induced_differentially_expressed_genes_FDR_0_05_in_Adipose
Caption: genes in muscle and 146 genes in adipose tissues (FDR < 0.05) (Figure 1a, **Data S5, S6**)  Click here for additional data file
Genes (119): ACACA, ACOX1, ACSL1, ALDH9A1, ALDOC, APLNR, ARL14EP, ASAH1, ATP5F1A, BBOX1, BMP6, C10orf105, C3orf62, C6orf141, CBFA2T3, CCDC80, CCN4, CCR4, CD1D, CDKN2C, CETP, CKMT2, CLEC12A, CNTN6, COA1, COL15A1, COL1A2, COL3A1, COL4A6, COL5A2, COX7C, CRIM1, CWC27, CYP3A5, DBI, DECR1, DGAT2, DHCR24, ECHS1, ELOVL5, ELOVL6, FADS1, FADS2, FBF1, FBXO42, FBXO9, FOXH1, GALNT15, GBP2, GNS, GPAM, GPR21, HACD2, HEMGN, HIVEP1, HSPA12A, HSPE1, IDO1, IL1B, INSIG1, KCNA3, KCNB1, KLB, LDLRAD4, LPL, LRGUK, ME1, METTL9, MFSD1, MGAT4A, MMD, MTCH2, MXRA5, MYZAP, NAA20, NEFH, NFE2, NID2, NREP, NSMCE4A, NTM, OXCT1, PANK2, PCCA, PDHB, PMEPA1, PMS2, PPP2R1B, PRDX3, PTCD3, RAB5IF, RASSF4, RMDN1, RPL28, RPL36AL, RSAD2, RTN3, SAT1, SCD, SDHC, SDHD, SFRP4, SLC25A16, SLC25A3, SLC2A5, SLC4A1, SPARC, SRD5A3, TDRD9, TF, TIGD4, TM9SF2, TMEM126A, TMEM14C, TNFRSF10C, TPST2, VLDLR, VPS8, YTHDF2

Column: ACEL-17-e12723-s002.xlsx-Data_S7-_Muscle_Regulators-Supplemental_Data_S7_Ingenuity_Pathway_Analysis_predicted_upstream_regulators_in_muscle
Caption: genes in muscle and 146 genes in adipose tissues (FDR < 0.05) (Figure 1a, **Data S5, S6**)  Click here for additional data file
Genes (186): ABHD5, ADAMTS7, AGXT, AIF1, AK1, ALDH1A1, ALDH1A2, AP2B1, APP, AR, ARID4A, ARNT, ARSA, ASH2L, ATG12, BMAL2, C1GALT1, C1QL3, CARHSP1, CCL3L1, CDKN1C, CEBPB, CHRNE, CLOCK, CMA1, CNEP1R1, COL2A1, COL4A3, COMMD1, COPS2, COPS4, CR1L, CRY1, CRY2, CTBP1, CTDSPL, CXCR2, DDR1, DGAT1, DIRAS3, DKK1, DSP, E2F6, EDNRA, EGLN1, EGR2, ELOVL5, ELP3, ENTPD5, EPAS1, ERCC6, ESRRG, ETV7, FNDC5, GAL3ST1, GKN1, GNAI2, GP1BB, GP9, GPR174, GREM1, GSK3A, GSK3B, H1-5, H2BW2, HAND2, HAVCR2, HCST, HGF, HIF1A, HIF1AN, HMOX1, HNF4A, HOXA10, HOXB5, HOXD10, HOXD13, HOXD8, HSP90B1, IFNAR2, IGFBP5, IL10, INHA, INHBB, ITGB6, ITPR1, ITPR3, KCNAB1, KCNAB2, KDM5A, KDM8, KHK, KRAS, KREMEN1, KREMEN2, LIPE, LMAN1, LMNA, LRAT, M6PR, MAOB, MAP2K1, MAP2K3, MDGA2, MICA, MKX, MYC, MYCN, MYH1, MYOCD, MYOD1, NCOA2, NDRG1, NF1, NKX6-1, NPR1, NR4A1, NRG1, NT5E, NUPR1, OVGP1, PALS1, PICK1, PIK3R1, PIM2, PKM, PLA2G5, PLCL1, PMP22, POU3F1, PPIF, PPP1CB, PRKAA2, PRKACB, PRL, PROC, PURA, RAB11A, RAC2, RAET1E, RAET1G, RECQL5, RET, RFX1, RFX5, RSPO3, RTN2, RXRG, SCN10A, SDC4, SEMA7A, SKI, SOX10, SP1, SPARC, SRGN, SRY, STARD4, STOX1, SUCO, TBX2, TBX5, TCF7, TCF7L2, TCIRG1, TFB1M, TGFB1, TGFB2, TGFBR1, TGFBR2, TLN1, TMPO, TNF, TNNI1, TP53, TRAM2, TRAP1, VGLL3, VHL, VTN, WNT11, YWHAG, ZBTB7B, ZFP57, ZNF106, ZNF746

Column: ACEL-17-e12723-s002.xlsx-Data_S8-_Adipose_regulators-Supplemental_Data_S8_Ingenuity_Pathway_Analysis_predicted_upstream_regulators_in_adipose
Caption: genes in muscle and 146 genes in adipose tissues (FDR < 0.05) (Figure 1a, **Data S5, S6**)  Click here for additional data file
Genes (463): ABCA1, ABCB4, ACACA, ACACB, ACKR2, ACLY, ACOX1, ADCYAP1, ADIPOQ, ADORA2A, ADORA2B, AGPAT2, AGT, AGXT, AHR, AIM2, ALB, ALDH1A2, AMBP, ANKRD42, APOB, APOE, APP, AQP4, ARF6, ASXL1, ASXL2, ATF3, ATF6, ATG16L1, ATP2A2, AZU1, B3GNT2, BAG4, BCAP31, BCL3, BGN, BIN1, BIRC5, BMAL1, BMP7, BRD2, BRD3, BSCL2, BTNL2, C1QTNF1, C1QTNF12, C6, C7, C9, CA4, CALR, CAMKK2, CARD8, CASP1, CASP4, CASP8, CCDC3, CCN2, CCN5, CD163, CD200, CD200R1, CD36, CD44, CD79A, CD79B, CD80, CD8A, CD8B, CEBPA, CEBPB, CEBPZ, CERS3, CERS4, CERS5, CERS6, CES1, CETP, CFTR, CHGA, CIP2A, CLEC11A, CLEC6A, CLIC4, CMA1, COCH, COL2A1, COL4A3, COP1, CORT, CR1L, CREB1, CSTB, CTBP1, CTNNB1, CTSC, CTSE, CXCL12, CXCL6, CYB5R4, CYBB, CYP19A1, CYP27A1, CYP27B1, CYP2C8, DAGLA, DAPK1, DCN, DDT, DECR1, DGAT1, DGAT2, DICER1, DKK1, DSP, EBF2, EHHADH, EIF2AK1, ELN, ELOVL2, ELOVL5, EN2, ENTPD5, EPO, ERBB2, ERN1, ERRFI1, ESR2, ESRRA, ESRRG, ETV7, F12, F13A1, F2RL1, FA2H, FAM3B, FANCA, FAS, FASN, FAT1, FBN1, FBXW7, FCER1G, FECH, FGA, FGF1, FGF19, FGF2, FGF21, FGFR2, FGG, FLT4, FMO3, FN1, FOS, FOSL2, FOXA3, FOXI1, FOXO1, FOXO4, FOXP1, GALP, GATA1, GCK, GH1, GHR, GHRL, GHSR, GJC1, GPAM, GPAT3, GPR84, GPSM3, HAND1, HAND2, HDAC3, HDAC5, HES3, HGF, HINT1, HJV, HMGCR, HNF1B, HOXA10, HOXB1, HRAS, HSD11B1, HSD17B4, HSPB1, HTR7, HUWE1, IARS1, IFI16, IFIT2, IFNA2, IFNAR1, IFNB1, IFNGR1, IFNLR1, IGF1, IL10RA, IL13, IL18, IL1RN, IL2, IL26, IL36RN, IL4, IL4R, IL5, IL6, ILK, INHA, INS, INSIG1, INSIG2, INSR, IRF1, IRF8, IRF9, IRS1, IRS2, ITGAX, ITGB1, ITGB3, ITGB5, ITGB6, JAK2, JUNB, KCNA1, KDM5A, KDM5B, KHK, KHSRP, KITLG, KLF15, KNG1, KRAS, KRT17, KRT8, LAMA3, LCTL, LDLR, LEP, LEPR, LILRB3, LIPE, LIPG, LONP1, LPIN1, LPL, LRP1, LRPAP1, LRRC8C, LYZ, MACROH2A1, MAP2K3, MAPK9, MAPT, MARCO, MAVS, MBD4, MBTPS1, MCU, MED1, MED13, MED30, MEDAG, MEF2D, MEFV, MEP1A, METRNL, MIA, MIF, MKX, MLH1, MLX, MLXIPL, MUC2, MYC, MYLIP, NAAA, NCOA6, NCOR1, NCOR2, NEU1, NFE2L2, NFKBIA, NFYA, NID1, NLRC3, NLRP1, NLRX1, NPC1, NR0B2, NR1D1, NR1H2, NR1H3, NR1H4, NR1I2, NR1I3, NR2F6, NR3C1, NR3C2, NR4A1, NRIP1, NT5E, NUPR1, OBP2B, OGG1, OLFM4, OSM, P2RX4, PARG, PBX2, PDX1, PEBP1, PELI3, PIAS1, PILRA, PILRB, PIN1, PIP5K1B, PKP2, PLA2G5, PLTP, PMCH, PML, PNPLA2, POPDC2, POR, POU2F1, PPARA, PPARD, PPARG, PPARGC1A, PPARGC1B, PPP2R2A, PPP2R2C, PPP2R5B, PRDM1, PRKCA, PRKCZ, PRMT1, PROK2, PRSS8, PSEN1, PSME3, PTEN, PTGDR, PTGIR, PTMA, PTPN6, PTPRA, PTPRC, QRFP, RAB11A, RAC2, RALBP1, RBM5, REL, RETN, RETNLB, RFXANK, RFXAP, RGS10, RHO, RIPK2, RIPK3, RNASEH2A, RNF111, RNF41, RORA, RORC, RRAD, RXRA, RXRB, RXRG, SCAP, SCD, SDC4, SELL, SELPLG, SEMA7A, SERPIND1, SERPINE2, SIAH2, SIGLEC11, SIN3A, SIRT3, SIRT6, SLC13A1, SLC16A3, SLC25A10, SLC2A1, SLC7A11, SMAD3, SMAD7, SMARCB1, SMPD2, SOD1, SP1, SP3, SPHK1, SQSTM1, SREBF1, SREBF2, STAT1, STAT5B, STING1, STK25, STX11, SUCNR1, SUCO, SULT2B1, TAB1, TAP1, TCF3, TFAM, TFEB, TFPI, TFR2, TG, TGFB1, TGFB2, TGFB3, TGFBR2, THBD, THRB, THRSP, TICAM1, TLR10, TLR7, TMEM139, TMPO, TMPRSS6, TNF, TNFAIP8, TNIP1, TP53, TP53INP1, TRG, TRIB1, TRPA1, TSC22D1, TXNIP, TYROBP, UBD, UCP2, UPP1, VEGFA, VHL, VIPAS39, VTN, WAS, WNT5A, WSB1, YY1, ZAP70, ZBED6, ZDHHC7, ZFP36L2
